Paper: PMC11654128
Source: Rummagene, which extracts columns of genes from supplementary tables. Genes are given as human symbols even where the study used another organism, and not in the table's order.

Column: 12911_2024_Article_2810.nxml-Table_1-Concept_ID
Genes (10): C12orf57 C2 C3 C4A C5 C6 C7 C9 PLAC8 SUPT20H
